Paper: PMC4509732
Gene lists read by software from the paper's tables and supplementary files (Rummagene). Names were converted to human gene symbols, whatever the organism studied; row order is not kept.

Column: v1.xml-Table_1-Gene
Genes (5): ACAN COL10A1 COL2A1 GAPDH HSPA5
